Paper: PMC12775124 (part 2 of 3)
Gene lists read by software from the paper's tables and supplementary files (Rummagene). Names were converted to human gene symbols, whatever the organism studied; row order is not kept.

Column: 41467_2025_68074_MOESM4_ESM.xlsx-Liver_Ac-THOC7_THOC7-Genes
Genes (1918): ALDH7A1 RBPMS SRSF3 IQGAP2 HNRNPR THOP1 PDCD6 STEEP1 ZMYND11 POF1B PIGR GTPBP1 LAP3 TJP2 ELL DKC1 INF2 LSM2 KLK5 EIF6 TAF4 TLN1 DOCK7 BCAS2 EEF1B2 ADD3 PPP2R1A APEH STT3B RPL10A PRPF4 CALD1 CP NKAP TAOK2 MICOS13 STMN1 ASAH1 CPA3 EVPL GPHN CHRNB2 BCR EHD1 ELF1 MOGS PACSIN2 HAUS8 ZG16B LUC7L3 ATP2A2 CDK9 BTF3 PARK7 TMOD1 BAIAP2 CHMP1B HDGF RPA1 NCCRP1 CALR FLG RBM25 ARPC5L RAI14 SNRPD2 FN1 PEX19 CCT7 ARAF TUBB6 MYO10 GNL3 COL1A2 NUP160 FXYD1 PHF10 AKAP13 RANGAP1 CTTN RAB18 ABCB11 SRSF4 AGXT CEBPA MYO1F SREK1 WDR1 RPL35A RALA MTAP PPIH KAT6A RPL18 RPN1 ALDH1L1 ABCC12 NUP37 DDX5 THOC3 PRMT5 ZNF800 CDR2 PPIL2 TAOK3 DHX9 REPS2 RPS12 ERH PRCP CTNNA1 RFC4 KAT14 SLC25A22 ANXA11 PNMT CDC40 ACTR5 RPL12 HNRNPAB STAT1 HSPB8 MVP COXFA4 CHERP DBN1 PSMB8 DDX24 PDCD6IP DCTN2 TAF6 SMR3B RPS15A NUP155 RBPMS2 MUCL1 OTOA VARS1 LAMP2 FBLL1 SEH1L LRRFIP2 EBNA1BP2 EIF2B4 ZNF326 SLC31A1 ADK RNPS1 ACTR10 NDUFA8 GNL2 CPA4 EIF3E COL6A2 NFIA NOP10 CAPNS2 KPNB1 MPRIP TMEM214 WDR45 PNN NUP93 PRKAG2 LCN1 ALDH1A1 SMARCA4 PSAPL1 HDAC1 ABCD3 ATP6V0D1 RPL7A CHMP3 EXOSC4 S100A9 DMD SRSF5 REG1A CLTC DPF2 ACAD11 HNRNPA0 RAN GSN PSIP1 RPS25 SRD5A3 SLC33A1 RPL24 LSR NUP50 HBA2 EIF3L PPIG CTSC CENPV EIF3D PRDX6 NOP56 ZC3H14 PLA2G4E CYP3A5 CBX8 PPAN SERPINB13 YTHDC1 DNAJC19 FIP1L1 KRT13 ATAD2B ARFGAP2 PLRG1 GGH NVL NOP16 DCD RPL37A SIPA1L3 ALDH8A1 BGN CTSD RBM34 PDS5B SDCBP2 SAFB2 HMGN2 EML2 CALU IK ARPC5 CWC25 NDST1 ACSL5 RPS3A DAD1 SLC38A3 BYSL TALDO1 ACTN1 SPRYD3 SEC22B MACROH2A1 EIF3H LRP1 ESD SRSF1 PPIE CPSF7 RO60 SEC61B URB2 RBBP6 ENDOD1 SEC61A1 FBL MACF1 KRAS ARPC4 RAE1 ASPH MTFR1L RAD23B HEATR1 TIMM50 WRNIP1 ZNF419 SBF1 RPS11 NUP107 RBM22 BRPF1 SON PAXBP1 DDOST NUP188 HMGB1 POLR1D UGDH CSTB ATP6V1A EHMT2 SYF2 CCT3 SAP18 CTSB EMG1 FRMD4A NEFM CCDC9 AP1B1 SNW1 KIT XRCC5 ZFY RAB1B MATR3 PGAM1 LAMA4 ARFGEF1 HNRNPH1 RBM47 BAG3 RPS2 RPA2 NUP43 HIP1R NUP62 DSC3 RAP1A MYO18A CUL4A EIF4ENIF1 ARVCF MYO5A GFPT1 H2AC21 ANXA7 HACD3 TF PITHD1 SCAF11 SLC25A21 SF3B5 TWF1 GDA SMAP2 EPS15L1 NEU2 RFC2 ABHD16B TCIRG1 BRD3 CIRBP PAICS COL18A1 SUPT16H RGPD6 PTBP1 KPNA1 MLEC HABP4 FBXO45 NR1I2 TRA2B DSG1 FYTTD1 PLEKHA7 YOD1 BKGD RBM14 CCAR1 PACSIN3 KHSRP HMGA1 RPGR ANK1 NCKIPSD C4BPA SEC63 SRP72 MYZAP EIF2S3 NPM1 PHF21A TMPO TGM3 NFIX SIPA1L1 WDR77 TMEM209 EGR2 RBM39 RTF1 ZNF37A GOLGA8H TCERG1 NDC1 TBL3 CSNK2B SBSN SF3A3 CPQ PPP1R12A HNRNPA1 DDX18 MRPL15 UGT1A6 PSMB7 COIL FAM32A DDB1 GART ZC3H18 RTCB NBPF9 ASPRV1 LIN7A AFG2A THRAP3 GBA1 RPL28 YWHAQ EEF1G RRS1 PSMC2 PDAP1 PPIL3 KIDINS220 WDR5 CRNN AFDN UTP6 ONECUT2 ROR1 KPLCE PIK3AP1 SPCS3 AP2M1 SERPINB2 PPIA TSNARE1 PSMB1 SRP54 ELOVL5 CTNNB1 STON2 TSLIG3A LGALS3 G3BP2 RPL35 SFSWAP ACTL6A DDX3X UGT2B15 CBX1 PRDX2 POLR1C MYL6 PRPF8 RANBP2 THOC1 TCF20 GLYR1 POLR1F RPF2 PIK3C2A TUBA4A FGB FBN1 SEPTIN2 LARP7 TENT4B RBM5 P3H4 DNAJA1 ABCG2 DYNC1I2 AIMP1 TTLL5 AP3D1 HSD11B1 HMG20A ITM2B KLK10 RPL18A DMTN MIF NIFK TNRC18 WDR18 GM2A ME1 TBCK RPL38 S100A4 ILF2 VDAC3 CLUH ACACB PCYOX1 TRIM41 SRRT NUP98 BMAL1 RPS23 LRCH1 EIF3K PROX1 SACK1H SPRR2A CLK3 HSP90AA1 POLR2G DDX41 CTNND1 GPT TBL2 SLC25A15 INTS6 BPIFA1 ITPRID2 EWSR1 CREB1 CAND1 RPS9 DES TMT1B PROM2 IDH1 PLPP3 CPSF6 RECQL5 HSP90B1 RASIP1 KNTC1 NUP210L IMMT GGCX SLU7 SNRPF RBM12 ETF1 RPS20 DHRS4 UTP15 SORBS2 CST2 SELENBP1 LCN2 ZNF512B ARL6IP5 GCN1 SLC25A5 GNMT RPL6 GNL3L PGR LMBRD2 NOP58 SEPTIN11 SERPINB12 RND3 SLTM A2ML1 SLC27A2 RSRC2 EMILIN1 AFG3L2 RPL7 RCC2 PTDSS1 FLOT1 CTSG ZRANB2 CARD19 NACC1 RPRD1B TCEA3 ITGA7 SEC31A USP16 H2BC10 RSPH3 MADD TXNL4A DCAKD RXFP3 STAMBP UBTF WDR43 TMED10 YWHAE WDR82 CLINT1 SMC3 SRPRA PPIL4 EXOC3L2 TNS1 NUP54 SNX9 SUMO1 CAPG AP1M1 ZNF281 RNF5 MAPK4 RASAL2 COL4A1 GNAI2 ARCN1 DEK SRCAP IVL ACO1 SACM1L CCT4 MTARC2 HPRT1 YWHAB CEPT1 SNTB2 KLHL7 CYFIP1 SNRPA KIF1C CYB5R3 MAK16 OR1D4 NUP214 ARGLU1 RAB8A BAZ2B ERC1 BMP2K THOC2 DERL1 DCAF8 CWC22 HNRNPK ANXA5 DPY30 LEO1 EIF4G2 DAB2 MYO9B YME1L1 HSP90AB1 RHOT1 LSM4 PRR35 NR3C1 PKP4 USP7 APOD CLTCL1 TGM7 CRYBG1 RPS14 AKAP8L TTPA VTN TINAGL1 LETM1 NBR1 FTCD ARPC2 SF3B4 NUP88 LGALS8 ACTN4 SEPTIN9 GMPR2 VSIG8 DENND1A LMNB2 BRD1 ABLIM1 FABP5 PNKD NAGK PGRMC1 TUBB4A SIDT2 TREX2 CPEB4 RNH1 IFRD2 PEPD UTP18 DDX23 TECR RPS18 KIF2A ILK EPPK1 UTP11 GIP EIF3I RRP36 BTF3L4 CLTB CPSF3 SNU13 CDC42 DHX16 H2BC26 NOS1AP MAP7 ABCA9 DPYD YY1 PABPC1 ACIN1 PRPF19 KRT19 TGM5 RPL23A PREP CPT1A MSN GPI GAA MGST2 ATP6V1F CHD4 HNRNPA3 CDC5L AHCY PSMA7 CSNK2A1 TMCO1 S100A14 TTR AP2A2 SLC27A4 EPB41L4B VCP SAP30BP MYL6B BTBD9 MCM3AP FRG1 CMPK1 RPL13A MAN2A1 PHB1 SNRNP200 CYB5A DHRS7 LORICRIN USP11 RPL7L1 DDX1 ELOC HNF1A LGALSL TOR1AIP1 RPL23 H1-4 SHROOM2 PSMC5 ITIH2 P4HB CDC73 PES1 VSNL1 SCAF4 EXOSC1 TAF5 WDR74 PCYT1A COL4A2 MSL2 NUP210 SEC61G HNRNPUL1 ZNF354A VWA8 PSMA2 SERPINA1 OCLN ABLIM3 ESF1 GALNT2 SMARCE1 LACRT CAMK2D PCM1 AGRN SERPINB8 WDR3 EXOSC2 ARHGAP21 C2CD2 NUP133 SRSF7 ANXA6 AHSG TNFRSF10B API5 SF3A2 PPP1CB IMPA2 RPL31 PRH2 BAZ1B PHLDB2 TUBB3 CHTOP EEF2 SMARCD2 DNAH5 PRPF6 BMS1 FUS PRR4 ADAMTS14 FXR2 PDCD11 CAPN1 DHCR7 PRPH HSPA5 EIF4E2 ELOB RBM15 ANXA2 SEC13 UBA1 DLG2 POLDIP3 EPX NOL11 ARL1 BCLAF1 RPL32 PEX5 BCAP31 PODXL SUN2 IMP3 ACTR1B TYMP CHD1 SNX3 TUBB EXOSC7 PSMA3 UBL5 EPB41L5 VCL DISC1 FAU AATF RSF1 PUM3 CDSN YWHAZ DDX10 LIG3 SRP68 CLPTM1L EPB41 DDX46 DNM2 GAK AAAS RPL3 SPRR2G PPIL1 KPRP SRSF10 NUDCD1 TOMM20 DDX31 ZNF22 CFAP20 PHF3 URB1 A1CF FXR1 ALYREF UPF3B VWA5A LSM3 RAB1A NT5C3A PLEKHA5 ARF6 CLCC1 SMARCA5 TOLLIP RAD21 ALOXE3 VPS26A AZGP1 ARHGAP42 LYPLA1 CAPZA2 KRT10 EFCAB5 NUMB NTM SNRPA1 TFIP11 PABPN1 ATAD1 SLC4A4 RDH16 SRP14 RPS24 CRABP2 ERBIN AP3M1 LYN HM13 NOC2L RPL10 PAFAH1B2 SPRR1B TPM1 THOC6 SRSF11 AGA EIF3G SART1 C5orf24 MYL12B UBP1 CBX3 TARDBP ELAVL1 GLE1 PIP CCDC33 LAMA3 UTRN RPL36 EIF2S2 NOL10 NACA DDX52 SERBP1 PARP1 H4C16 RBM28 KDM4B SLC38A4 GHRHR PPFIA1 ARPC1A LAMC1 EIF3M NONO PWP2 GTF2F2 PUF60 LCP1 XPC PSMB5 ACSL1 PRX MECP2 RPL26 SQLE GLRX GOPC PPL AHCTF1 ADD1 SUN1 CASK CAP2 IQSEC3 LMAN1 SCGB2A2 PFN1 HNRNPU RSRC1 POLR2A EGFR RNASE7 IL1RN FLII ACTR3 DENND6A SH3BGRL2 ANXA1 REPS1 CPEB2 CYTH1 ALB NAT10 S100A6 EIF3B TRAPPC10 BUD13 CHD2 GSTO1 ERG28 ALAD MKRN2OS MACROH2A2 DNAJB11 FLNB SMU1 ITGAE MPO VNN2 GNAT1 SVIL RPLP2 CSNK1D COL6A1 EIF3F ACTB MYO1D POLR2I EDC4 SLC37A4 CGNL1 THOC7 VAMP7 U2AF1 HSD17B10 DHX37 FGG CLMN RPS16 G3BP1 PAF1 SCGB1D1 CCT8 ATP6V1D WDR36 RDX NOL12 CAT NUDT21 H1-5 DLG1 DCTN1 GATAD2A POLR2C CETN3 PTPMT1 EPS15 BRIX1 RRP7A FPR3 DRG1 COL14A1 CISD1 GAMT TMEM94 ADRA2C TM9SF4 CEBPZ LSM8 XRN2 NUDT5 PDIA6 DENND4B MTREX AQR DSP PHF14 TPM2 SMOC1 MYO1B PTGES3 SNRPC ACP3 BACC1 HPX ANKRD17 PDIA4 GAR1 SF3B6 LAMTOR1 CLIC1 HSPG2 TLN2 LASP1 UROC1 TPI1 IQGAP1 RPLP1 GPC4 RBM19 GALC CAVIN2 SEMG1 RAB2A ATP6V0A1 CHP1 PSMC3 FLG2 ACTG1 MYO3B DSC1 S100A11 CALML5 ACTBL2 ALDOB OSBPL8 MYO6 CANX REEP3 FLNA SPRR2E SND1 CAPZB ALDH9A1 SKP1 KANK2 DCXR RPL36A AHSA1 LUC7L2 LBR PRKAR2A CEBPB ATP1B1 HP1BP3 TPM4 WDR46 LUC7L CWC15 SNRPD1 MCFD2 PKM CAPZA1 ACLY BHMT PHC3 NUP35 ADH1C GAPDH PLA2G4C TRIP12 POR GSDMA ECHDC1 PLEKHA6 HOOK3 UCHL5 SYNPO SLC27A5 RPS29 SF1 SRPRB MBD2 NHERF2 AP2A1 EIF5 NUP153 RAP1GAP2 DSTN UGT2B4 KLK7 ASS1 PCDH1 IDE RPS8 MFAP1 NFIC AQP1 EIF2S1 NCBP1 LSM14A CRNKL1 PTMA HPD RBM10 FCGBP ADD2 ITIH4 RPL19 CMAS EPPIN NHERF4 EIF3A LMNB1 LAMP1 HNF4A ABT1 CIDEB TXN GNB2 STAT6 ZMAT2 HSD17B8 PPP1R11 SLC25A6 S100A2 ELP3 CPNE3 ARHGAP5 C2CD2L LSG1 RPS13 CYP2A13 KCTD10 WDR12 SNRPB2 HRNR RPS3 U2SURP ATP9A PPP1CA GTF2F1 NUFIP2 LTA4H PSMD4 RPL4 SERPINB5 DCAF13 RPS19 TRIM28 CALML3 METAP2 SKIC8 TBP APMAP MYO7A TEF NDRG1 SEPTIN10 TNFAIP1 ATP1A1 SAMM50 CHCHD3 ALDH3A2 PTBP3 SSR4 RALY LGI4 TPR SORBS1 SF3B2 PKP2 SLC25A10 VIM DNM3 GLO1 THAP11 NFRKB ZHX2 SSRP1 ACTR2 HDGFL2 UTP20 RPL17 RNF2 NUP85 CLASP2 RCN2 FKBP8 SCAMP3 ERLIN1 KRI1 ISY1 BANF1 HSD17B13 USO1 RRP1 HDLBP MLF2 ACTR6 MRPL34 ZC3H7B DNAJB12 UBE2O RPS19BP1 FAF2 RPL15 HSPA2 HIRA IL36G DPYS WTAP PPFIBP2 SRRM2 SMNDC1 AGBL2 NME2 RBM4B SNRNP40 RRP9 SLC25A20 CA3 PSMD11 FSCN1 CHMP2A RPL5 IL37 PDIA3 LINGO3 ADAMTS12 FGA EIF4A1 AP3S1 RSL24D1 LYZ FBXO11 FADS1 MAT1A DEFB134 SDR9C7 PDLIM5 DPYSL2 RBM17 PCBD1 MAOB PSMA5 SPTAN1 PRPF3 ARG1 SUPT6H LCLAT1 SERPINB4 RPL22 MYO1C RPS27L CAPRIN1 MYO19 UTP14A LSM14B SNTB1 PPP6R3 SERPINB7 NDUFA6 NUP205 LMO7 RPLP0 NPEPPS AGPAT3 CYP4Z1 UBE2I NID1 KCNS3 YBX1 MYH9 ILF3 SAFB CDA POLR2B ATP6V1E1 PQBP1 MT-CO2 ACBD5 NHSL3 TMEM33 TUBG2 S100A12 VPS35 ZMYND8 ABHD14B MORN5 HNRNPUL2 PPP1R12C SERPINA12 TKFC SRSF6 HNRNPM AP3B1 SLC25A3 KIAA1217 CPSF1 HSPB1 HNRNPD DDX50 PDZD11 LY6K RPL27A SERPINB3 SEC16B TKT PPP1R9B NIP7 CST1 MYH11 DDX27 HECTD1 MYL9 TPP1 LPP DNAJB6 POLR2H NDUFA13 STAG1 TUBA1C ATP6V1H PLBD1 NIPSNAP1 GFAP NEMF GRM1 COLEC11 PALS2 ZSCAN26 PARD3 RRBP1 CTSA U2AF2 SUZ12 ADCY8 AHNAK SRRM1 OR6N2 MAGOH CDC42BPB OSTC RBM8A TAGLN2 RCOR1 NUCKS1 RPS28 SPOUT1 CKAP4 USP5 IMP4 NOLC1 RPS5 MTARC1 PDZK1 CTSH TOP1 NFIB ABCC2 APIP HNRNPF ZHX1 LGALS7B EPB41L2 TPD52L2 FCHO2 DNTTIP2 DNAJC11 SEC14L2 GJB1 NXF1 TMOD3 HAX1 CRH TGM1 EIF3C SEMG2 SNRNP27 DDX6 CDK5RAP3 HNRNPH2 LARP1 THOC5 PDIA5 SCGB1D2 SF3B1 NOP14 PURA GGCT RAB7A SGPL1 BLMH CYBB UFL1 FCF1 SEC11A SRSF2 TCOF1 ZBTB20 NXT2 TRIOBP GDPD3 LTF SEC23A S100A16 EPRS1 CNOT12 CYP2J2 BRD4 H1-0 GCLM NMT1 TTC39C SSR3 GPX1 UPF2 LMNA NPC1 SNRPD3 TRMT10C PSMA4 ARHGDIA SLC25A42 NT5E TBPL1 KIF13B RBM42 PLD3 STAU1 PA2G4 SCRIB PSMB4 RBMX AP2S1 PCBP2 RACK1 RDH11 NRN1 TMT1A ZNF148 PRP4K CPXM1 CLU TUBB4B TRA2A MTA2 RPL30 MGST1 IWS1 CSTA EXOSC10 KDM1A COL4A5 HAL EMC1 SMARCA2 TJP3 LLGL2 CSNK2A2 H3-7 CLTA UTP14C NGDN TPM3 DNAJC6 TMTC1 PKP3 KAT7 LY6D LSM7 GDI2 NELL2 FBXL17 SMARCB1 XAB2 AP2B1 SLC35A3 PCBP1 SFN NOP2 DDX47 CST6 PBRM1 ODF2 BAG2 RAF1 PEX3 PKP1 LIN7C PLAA CCT6A YWHAG TCP1 ABCB4 ATP11C FASN HSD17B11 PRPF38A EHD3 RAB5A DIAPH1 KRR1 PSMB3 RPS10 TAF15 DHX38 CYCS ARID2 SMPD4 DDRGK1 MICOS10 PNO1 TNRC6A SET ACTR8 DDX21 LAMB2 MUC7 SCPEP1 KIF23 XPO1 RFC1 ARHGAP23 RBBP7 SRPK2 DPP4 SNRPE FTSJ3 RMDN2 MTA1 UBE2K TOP3B HEXB KLHDC4 CHMP2B STARD10 PGK1 HMOX1 RICTOR TM9SF3 SF3A1 SMARCC2 RPS17 CTNNA2 WDR91 R3HDM1 BOP1 RAB10 MRTO4 PAFAH1B1 MYO5B SPTBN1 CEP43 EPN1 EIF4H TRIM29 MUC5B NSA2 TMED9 RUVBL1 NCOA5 BPIFB1 ECM1 DRAP1 SCARB2 CCDC47 RPL14 EHMT1 POLR2D AGL PLEC TUT7 VDAC2 ITGAM MYH14 SCGB2A1 LIMA1 PRPF40A JUP TGM2 EIF3J EIF4G1 HNRNPL CDK1 MTDH PHB2 WBP11 GPNMB ZNF324 RPL8 PNP EIF5B PLS3 NOC3L ENY2 CYP2E1 ANXA4 SKAP2 CCDC50 SCP2 GLUL MTUS1 HNRNPC MPHOSPH10 TJP1 TNS2 RAB15 RPS7 STOM HSD17B4 RABL6 SIN3A RABGAP1L SPECC1L RPL11 COPB1 ACACA SNRNP70 GATA4 TUBB2A CTSV GSTM5 RCL1 PRDX4 PICALM SURF4 FAM120A RPSA DDX54 RRP15 UBE2N ESRRA CAMTA2 DHX15 RPL21 TOMM70 NDRG2 S100A8 XIRP2 ATAD3A SOD1 RPL27 ANKDD1A SEC16A TRIM14 PRPF31 PAH GSTP1 ZNF592 SYNCRIP SFXN5 LZTS3 KPNA6 ARPC3 ALDOA UPF1 CST4 SPINK5 DYNC1H1 ATRX ZNF638 PSMC1 SPCS2 COL1A1 SORBS3 MED26 LSM6 CASP14 NUCLEOLIN USP39 TMEM43 TOP2B HSPA4 RBBP4 VAT1 RELN NUMA1 PPHLN1 SSB TIMM44 HBB TBC1D8 ABCF1 PPP1R37 JRK MTX2 RUVBL2 SLC25A11 NDUFA5 ICE1 GTPBP4 EIF4A3 SF3B3 INO80 GTF3C4 TTN NES S100P GATAD2B VAPA SQSTM1 TIMM13 UBAP2L ANK3 POLR2J AMZ2 MYEF2 SEC62 EVA1A MYO1E PRKDC IMPDH2 SPRR3 HLX EEF1D DR1 CFL1 TCF23 SYPL1 LRRC59 DIMT1 GLG1 RMDN3 STT3A PSMD2 GIGYF2 MYH10 DNAJA2 ATP6V1G1 RREB1 H3-3B MYBL1 MLPH CDH2 ZC3H15 CTR9 RPL13 DPM1 RPS15 CGN RPS6 FMR1 GSTA5 NUMBL BUD31 COPA PDE4DIP ETFB IAH1 BPIFA2 MPC2 CPSF2 MYCBP2 RCC1 FMO4 RGN PSMB6 PSMB2 ABCF2 S100A7 PEBP1 PPIB KDELR1 BBOX1 STAG2 CHMP4B CDH1 RPL34 OXSR1 ENO1 DDX17 SEPTIN7 MTSS1 JCHAIN GNL1 UQCRQ XRCC1 TMX2 SUB1 DHX30 KIR3DL2 OTUD4 SPRR1A WDR33 DHX8 SSR1 VAMP4 CAVIN1 C3 NID2 KPNA3 IQSEC1 COPB2 DEPTOR PHF5A DDX51 UTP3 TCL1B PPFIBP1 SIX5 DCTN4 HDAC2 VTCN1 YES1 ACOX1 RRP12 UGP2 DHCR24 PRDX1 ABCC6 PRELP HNRNPA2B1 EXOSC9 RER1 PRPF38B SMC1A AMFR XRCC6 MAGT1 ZHX3 PSMA1 DCAF7 RPF1 H2AZ2 UTP4 WDR75 SETD2 NOL8 DSG2 CTRC KATNAL2 ARL6IP4 DDX56 RALBP1 VDAC1 HSPA8 EFTUD2 ARPC1B RBM27 PSMA6 DAPK1 GSS CBR1 RPN2 MTCH2 COL6A3 CFI VAPB ASL DMKN SLC4A1 DMBT1 PRRC2A ANKHD1 KCNJ1 NOL6 AP1G1 ING4 CSNK1A1 CACNA2D1 FLOT2 DMAP1 AP1S1 NMT2 LDHA

Column: 41467_2025_68074_MOESM9_ESM.xlsx-Ac-Glycine_Ac-Alanine-Genes; 41467_2025_68074_MOESM9_ESM.xlsx-Ac-Glycine_Proline-Genes
Genes (1070): HMGB1 MRPS2 TRAM1 MYO18A FAM133B DNAJA3 ELOB MAP7D1 KRT14 NUCLEOLIN ARG1 RPL21 IPO7 TNRC6B SRP9 RFC3 CPQ BAZ1B NOL12 RBM8A GNAI3 MRPS7 CLTC DDX54 SCD RPS11 VCP PABPC4 LARS1 SUPT16H SLC3A2 C1QBP ILF3 MYO3B SRPRA UTP23 SRSF7 SET SRSF2 CDC5L LRRFIP1 DCTN1 GEMIN5 HTATSF1 SEPTIN2 SEPTIN7 NACA EIF2B1 COPE RPL10 AHCTF1 AKAP8 RAB34 MPHOSPH10 NOP58 PLEC SNRPE CAPRIN1 CERS2 MAGEB2 BASP1 H1-10 RPS12 MRPS17 NIP7 PAF1 SNAP23 MELTF TBL2 U2AF1 U2SURP IGF2BP3 MRPS23 R3HDM4 MRPS5 NLE1 SF3B2 ACTN1 HLTF PROCR GNA13 MYO5A DDX5 C11orf98 TRAP1 DARS1 XRCC6 NKRF SF3B1 YTHDC2 DDX11 SEC61A1 SNRPD1 INO80B DDX3X HELZ H3-7 APEX1 EIF5B PRRC2A ATXN2 RPL32 YTHDF2 MRPS26 PA2G4 SACK1H POTEJ DNAJC13 KTN1 TEX10 ARHGAP21 NOLC1 RBM39 KPNB1 CCDC86 PKM SNRPB METAP2 TPM2 CDK11B POTEI RNPS1 HSP90B1 LLPH RAI14 RRBP1 VKORC1 NAP1L1 KHDRBS1 PTDSS1 RPS18 TP53INP2 EIF3L SPTBN1 SRP19 MOV10 SPATS2 AATF KARS1 UPF1 NAA40 SNRPA1 CCT4 EIF4B CCT3 RPN2 SRP68 BAG2 RP2 SRP14 EEF1G SF3B3 ARHGEF2 PRRC2C NUCKS1 RPL7 MRPS31 ALPL SLC25A5 ATP1A1 CPSF6 MAP3K20 KRT5 SLC38A2 ZNF770 ENY2 DDX31 EWSR1 YBX3 RFC5 AGPAT1 HMGN2 ACSL3 CYB5R3 CDC42 DHX36 H3C13 RPS10 DHX15 DCAF8 NSUN2 PPIB ABCF1 RPL22L1 STAU1 FAM32A DDX6 RPF2 HNRNPR CRTC3 MRPS28 C1orf35 TRMT112 MYO1C CSE1L KRT78 SQSTM1 STT3B TXN TPM1 SND1 HSP90AB1 SRRM1 CANX MGST1 PPIA GNAQ RPS15A TAF15 TMPO RPL12 LTV1 RPS27A BAG1 HNRNPC PPIL1 RCC2 SMARCA5 HSPA6 CD109 CIRBP TOP2B ZC3HAV1 ZC3H18 ATP5F1C RPL17 UBA52 TMEM33 NHP2 TFAP2A CLASRP CCT5 FRYL PRSS8 RAC1 PI4KA GNL3 SKIC8 CDCA8 GFPT1 AZGP1 MOGS IFRD1 ALB PLXNB2 TARBP2 CWF19L2 PSMA6 DNTTIP2 MRPS9 AGRN VEZF1 DIMT1 DCAF10 DDX56 HSPD1 PUM3 RPL36AL SGPL1 SLX9 RNF213 PALM UFL1 PHGDH FOLR1 YBX1 MSH6 RRP15 ASCC3 SKIC3 EIF3B CCNY SLC25A3 GNL3L BOP1 JUP FADS1 TMT1A SRPRB LYAR BRI3BP MTCL2 ANKHD1 RAP2C PFKP ZCCHC17 GNG12 RPL38 NUMA1 SLC1A5 ELOVL1 NUP88 CCDC124 BTF3 PWP1 ACADM U2AF2 CCT8 ABCG2 EIF3J CSTA ALYREF STIP1 CACTIN FAM120A RBM19 RPL28 AFG2A RBM28 PRKDC MRTO4 ADRM1 PKP3 NEMF CUL4A RAB15 ANXA2 FLG2 TRIP4 SIPA1 NPM1 KRT10 SURF2 LRRC59 ARPC5 LSM12 SNU13 HSD17B12 NCAPD2 MYOF ERLIN1 RIOK2 CKB SPECC1 HNRNPH2 BCCIP RPS7 GFAP DAP3 ILF2 PFN1 FXR1 AFG3L2 FYN HNRNPH1 AHNAK FASN IMP3 MYO1B ATP5F1B MKI67 ACTR2 DDX60 KRT2 CCT6A RPS17 NONO PNO1 REEP4 HSPE1 MBOAT7 NVL MTDH LUC7L3 C8orf33 RPL14 INCENP LIMA1 EIF3H GIGYF2 APOBEC3C EIF1AX NUFIP2 RPL29 CLASP1 MYO5B GNL2 C9orf85 KRT8 CKAP4 ABCF2 FLOT1 TFRC SYNCRIP RPL7A RSL1D1 ALG3 SLC25A4 RPS8 SURF6 CCT2 SSB ERGIC1 MARS1 RPLP2 NOP10 RPSA PHB2 KRT18 PHIP DDX50 RSL24D1 SKP1 H2AX RRP8 EEF1B2 EIF5A MEPCE ATXN10 G3BP2 RCN2 MCCC1 DHCR24 GNB2 FLII CYBA MYO5C MRPS22 DENND2B PSMC2 TMEM214 RRAS2 MTCL1 SSR1 IFRD2 ATXN2L UPF3B RIOK1 SVIL TRIM26 PAK1IP1 RPS24 MYO1E SEC16A RALA IWS1 KRT77 DNAJC21 PC ARPC2 GCN1 HNRNPUL1 DYNLL1 HEATR3 PIGK VTN RBBP7 THRAP3 DDX23 SNRNP200 FRG1 HERC5 P4HA1 ACTB ALPP HSPA5 ZCCHC10 ATP5F1A IBTK MPRIP RAE1 RARS1 MYL6 PTPMT1 RPL7L1 THAP11 PSMA7 RPL37 MFAP1 IGHMBP2 ACTBL2 PPP2R5D POLDIP3 LDHA KRT9 SREK1 ARL6IP4 HDLBP LANCL1 CTTN MRPL23 COX5A TMA16 COPA ARPC3 HSD17B10 DECR1 SERBP1 SRSF5 LMO7 DDX52 EXOSC10 RPLP1 ALPI PIP DSG1 ZNF622 OASL CORO1C EBNA1BP2 CWC25 DSG2 ESYT2 TRIM29 H3-3B TPM3 NOL7 DEK IPO5 QARS1 MRPL24 PSMA4 CPM RPL35A GRTP1 DHX37 ARPC5L FEN1 H4C16 RFC4 SMN2 RBM26 RCN1 RPL31 CPS1 SENP3 MATR3 RPL13 DSC1 LARP1 BSG PACSIN3 RBM34 RPL26 MCAM NFX1 TMOD3 CTCF RPS25 EMD RPS28 LEMD2 GTF2F1 EIF3A EEF1D KRT7 RACK1 ACTA1 MRPL38 H1-0 RAB3GAP2 EIF6 HNRNPA1 EIF2B4 LARP4B PUF60 MRPS27 SNRPD3 HNRNPUL2 DNAJC19 EIF2S1 PSIP1 HNRNPA3 SSR3 LSM14A RPL34 XPC P4HB NUSAP1 RPL13A RPL35 FUBP1 RUVBL1 PELP1 ACACA RPS3 RRS1 CD59 TPI1 TRIM56 LARP4 PURA USP39 SNRPD2 SRP54 RPL26L1 CAPZA1 SRPK1 EFR3A CLPTM1L SDCBP HACD3 RPS5 ARGLU1 MACF1 GNB1 ACTR3 LUC7L2 TDRD3 DDX46 MPG TMEM41A EIF3K GNB4 DSP CKAP5 PTCD3 EPRS1 DDX20 LARP7 TOMM20 GNL1 C19orf53 MGST2 PRSS56 GAPDH DYNLRB1 SFPQ TNRC6A MARCKSL1 ENO1 CLK3 NMT1 LARP1B HNRNPK DLG5 ASCC2 TCP1 LYN ACTN4 DDX55 FLOT2 PRPF19 XPO1 VAPA DDX27 RPLP0 EIF4A1 NOP2 DDOST SDAD1 KPRP RPS27L NUDT21 BRIX1 RPL24 CHTOP NOP16 MAP4 CGAS DHX30 BRD2 AP3B1 EZR KRAS ZNF593 HNRNPDL DRG1 THEM6 KRT6A RPL19 KRT6B FXR2 CFL1 S100A10 RPS3A PTMS NIFK RPL3 RPL36 DUSP12 TFB2M ZDHHC5 VARS1 TMEM97 DHX57 CD55 GTPBP1 RPL30 SCRIB RPS26 PSMD11 POLRMT TUBB4A SSR4 NSUN5 DDX28 HNRNPU RAB35 MACROH2A1 RTN4 DDX21 RPS9 MARCKS HNRNPM PSMA1 PLD1 RPL5 ZRANB2 EIF4G2 CNIH4 MTREX IPO9 CALR NOP9 RPS15 ZFP91 GNAI2 PRPF38B EIF3C ZC3H15 PRR3 HSP90AA1 SRSF6 CCT7 HSPA9 GAR1 KPNA2 HSPB1 AIMP1 SEC22B DDX41 EEF1E1 PSMD2 HLA-C LUC7L RALB PEG10 DDX18 SREK1IP1 ATP5MG SRRM2 FKBP9 MRPL3 RBM14 PHF6 RPL27 PKP2 SAP18 HSPG2 HNRNPA2B1 RRP36 SEC13 FMNL2 RALY RPS21 RAP1A DCD TSR1 YWHAB ASF1B HABP4 VIM FLNA TECR SNRNP27 DHCR7 LEO1 PCBP1 RPS16 LSG1 KRT16 DNAJC9 TOP2A SRSF10 RPS14 EIF4E2 TSLIG3A TUBB4B MORF4L2 IGF2BP1 MYL6B SRSF4 LSM14B WDR77 DYNC1H1 IMPDH2 PRMT5 PPP1R12A H2AC21 DDRGK1 YWHAE H3C12 RPS20 RBM25 RPL37A NUP214 DHX8 SLC43A3 YWHAZ CCDC59 RAP2B HNRNPF SEC63 G3BP1 NOC2L SPATS2L DDX17 USP10 RAVER1 MYBBP1A WDR18 TOP1 KDELR2 FTSJ3 SRSF3 GEMIN4 PPHLN1 SKIC2 UTP11 EIF3D NCBP2AS2 EFTUD2 MRPS34 ERBIN CHLSN MRPL15 DDX24 RP9 NUP98 CAPZA2 COPB2 PRNP RPS13 TFG H1-5 EIF3I NKAPD1 PHB1 EXOC2 RPN1 PHF14 NFIB HNRNPA0 FAU DERPC HSPA1L DKC1 MRPL11 STAU2 SAP30BP HERC2 SRP72 BYSL PSMB4 POP1 PFKM SRPK2 RACGAP1 MRPS35 CPT1A RFC1 SRSF9 RPL15 CAPZB GOLT1B MRPL41 CCDC137 AGO2 CNOT1 CHD1 EIF3G FARP1 MRPL22 PRRC2B CDC73 UBAP2 YTHDC1 TUBB6 SCAF11 TCOF1 SF3B4 CP PLD2 FMR1 RPL36A NMNAT1 TUBB SEC61B RPS4X DPM1 AP3D1 EPPK1 SRSF1 SYNPO RUVBL2 ASCC1 BCAP31 SPTY2D1 RPL23A LBR LIG3 DHX29 RPL10A LGALS1 EEF2 RTRAF RPL18A SUB1 LRPPRC RO60 SLC27A2 FOCAD NOP56 PRC1 NEXN KRT17 HNRNPD TFAM PRKRA SURF4 RBMX HP1BP3 IQGAP1 TRA2B EIF3M DBN1 RRP12 CISD2 FCF1 SNRPA MRPS18B RPL27A UTP18 POTEF PPP2R2A PRPF38A HDGFL2 INF2 GKAP1 DHX9 PRSS1 GPATCH4 SNRPC HM13 PLCD3 TRMT10C NUP62 RPL4 H1-4 MYH9 RPS6 TBC1D10B HNRNPL PRPF8 RPL22 SNRNP70 CKAP2 NRAS UBAP2L EIF4G1 PFKL HMGN1 SEPTIN9 EIF2S3 FUS PPAN ANKRD17 IARS1 PABPC1 FAM120C HMGA1 HSPA8 TUBA4A EIF4A3 DCAF13 ACACB MSI2 ATP2A2 SLC7A5 CAVIN1 PRDX2 RPS23 DCTN2 CMSS1 KIF23 UTP3 GNAS FBL LDHB MAP7 GNAI1 FBXL6 YTHDF1 GNA11 KRT1 YES1 NOB1 DDX1 RSRC2 SPTAN1 CYBRD1 RPL23 NMD3 SSRP1 HRNR GTF2F2 ZCCHC3 TRA2A POR RPS29 KRR1 TPM4 RPL6 NHSL3 RPL11 DDB1 RRP1 CALU EIF2S2 MYH10 CPSF7 GTPBP4 PRDX4 EIF3E PTBP1 NSA2 SNW1 RPS27 SLC5A7 XRN2 SIK3 SRSF11 TFB1M RPL18 EIF3F STT3A PRR11 PDCD4 NAP1L4 ALDOA AIMP2 CDK5RAP3 LRRFIP2 TMED10 BANF1 PSMC3 UBTF RPL8 ASPH UTP25 HADHA PCBP2 C19orf33 NDUFA9 SUN2 RPS19 RTF1 FGF2 PARP1 RPS2 TUBA1C NOP53 COPB1 PRDX1 NAT10 MAGT1 PES1 PNN YWHAG ECPAS DNAJA2 DNAJA1 ISG20L2 RTCB RFC2 ADARB2 CTR9 ALDH3A2 LMNA

Column: 41467_2025_68074_MOESM10_ESM.xlsx-Lyn-GFP_RNAiNMT-_Dox-Genes
Genes (1015): CTTN GNL3L SERF2 UBTF RALY PSMD6 ARCN1 DDX47 SCP2 PRPF40A PHB2 CFAP20 FXR1 SLC3A2 RPS26 VCP EBNA1BP2 PSMB6 PTMA VARS1 ADD3 TPD52 HLA-A DIMT1 SH3BGRL RPAP3 USP39 EFTUD2 RAN GNL2 RARS1 CHD1 CSTA UPF1 CRIPT HMGA1 SLC7A5 RRP15 UFM1 INO80B DIDO1 ECHS1 PEBP1 SNRPA HBA1 HSP90AB1 EIF3I FASN RPL8 TRAM1 VCL S100A8 ALPP TUBB6 H1-4 PGK1 MCM4 TRIM28 STAU1 ARPC4 APOD AK2 SRSF3 RABL6 CHERP EPRS1 ALKBH5 SPINT2 DTYMK ATP6V1A IK LARP4 HSPE1 RPS7 HYPK PLCD3 MTA2 CTSD IQCF3 RPL6 CHLSN CKAP5 DDX3X RPS15A PRPF8 FSAF1 TUBB4B MATR3 VDAC2 AIMP2 NONO RPS6 NOLC1 PPIB POLR1D ALDH2 SEMG1 NID1 TOP2A EIF3D NACA SRP54 LGALS3BP ZC3H4 H2AX PTBP3 ANPEP MCM3 AP3D1 ARF4 RPS17 PSMC3 HSBP1 SRPK1 SERBP1 PPAN ACTR3 SET CCT3 AHNAK CD55 HNRNPM SREK1IP1 DDX50 CAND1 ECT2 SNRNP40 PSMB7 CALML3 SNW1 EZR RPS23 RPS19 HNRNPA3 SRSF5 PSMA7 TRA2B SFPQ RFC4 PKP2 ENO1 ATXN2L PRPF38A AP2B1 NUDT5 SNRPD3 RP9 DDX41 ANXA5 RPLP1 PRMT5 ZCCHC17 PSMC2 PRDX1 USP5 TSR1 DDX23 RSRC2 XRCC5 UTP3 TUBB2A PRKRIP1 BSG RPL27 SRSF4 RAB10 HRNR SAP30BP PRDX4 DHCR24 PYM1 PRPF38B BMS1 ALDOA DDB1 PKP3 JPT1 EIF3H ASS1 ZMAT2 PHRF1 NUP93 DDX42 ANP32A PPIL3 FRG1 ABCF1 PGD TRIM32 RIOK1 CACYBP S100A4 SRSF11 HSPA4 FERMT3 RAB2A SLU7 TUBB RBMX PARK7 TBL3 PRDX5 PKM EEF1A2 SRSF8 JPH1 YWHAQ SAP18 LAMP1 DPYSL2 NUDT21 RBM14 NIFK CBX5 AIMP1 AP3B1 A2M ARF5 FLG2 IFRD2 C11orf98 GSDMA OTUB1 AKR1A1 CLK3 UBA1 PCBP2 ANP32B PITX2 PSMC5 SNU13 ANXA7 RPL27A LGALS7 G6PD ACTBL2 B2M THRAP3 DYNLL2 RBM5 EIF4G1 MYCBP2 FLNB LSM3 RPL17 CLIC4 SYNCRIP PHF6 RBM15 NME1 RPS14 RTCB H1-10 PCNA DYNC1H1 NOP58 CCDC124 BLMH RPL3 RPL15 SUB1 ESF1 LUC7L2 LCN1 CPSF6 CCAR1 TFIP11 RPL22 SLTM LTF CDC37 LAMB1 SNRPD2 ALYREF RPL9 APOE HNRNPC YWHAE AP3M1 SARS1 SCAF4 PTBP1 CFL1 CALR RRBP1 GRWD1 WBP11 RPS28 LSM7 EIF5A ILF2 DHX37 DHX9 TRIP12 ACTN4 RPS25 JUP MCM2 SLC25A6 EIF5 SLC25A13 ALOX12B LRRC59 EIF2S2 MTREX CACTIN RPL37A PAFAH1B1 MRTO4 SF3B1 MDH2 TUBA1C LCP1 PHF5A CCT4 SRP72 PDIA4 SEC61A1 RAD51AP1 CEBPZ MFAP1 ARHGDIA TMA16 GSTP1 MSN PWP2 DRAP1 H2AC21 RAB8B KLK7 YY1 FAM133B FABP4 TOE1 NOPCHAP1 HNRNPK NCCRP1 DHX15 RUVBL1 GARS1 RPS21 CFL2 PSMC6 SRSF2 S100A6 TMEM33 CAT BLVRB HNRNPH1 RPL19 S100A16 ELOB DDX49 LUC7L3 STMN2 MYL6 DDX56 SRP68 RRP36 RBM10 SPTAN1 S100A11 ATP6V1G1 CLASRP HMGB2 CKAP4 FH SERPINB12 SPTBN1 PRPF19 COTL1 RFC3 MVP FAM111B POLR1E GNB2 SRP14 WDR1 RRP9 SRSF7 YWHAZ NUSAP1 NMT1 CDC5L AKR1B1 H4C1 PSMB5 GTF2F2 SART1 NUDC PLEKHA7 ZC3H18 RPS9 GTF2F1 NMNAT1 UTP18 IDH3A MORF4L1 GSN PSMA3 WDR77 HNRNPL SDCBP SNRPA1 PDIA6 VIM ARG1 ENO2 CYCS KPLCE U2AF2 EIF3L CSE1L RPL36AL PRRC2C NUCLEOLIN ACO2 RPL23A NEMF PNN RAC1 EMD KHDRBS1 RPL38 GDA SF3B2 GPI PARP1 SERPINB3 RPL23 SRSF1 RBMX2 NDUFA5 ARL6IP4 VAMP8 TSR3 TUBB2B PPIL1 NAF1 STEEP1 FEN1 RPL5 PRDX6 HMGN1 TMPO VPS26A MARCKS RRP1 ACIN1 RPS19BP1 LORICRIN DDX20 HSPB1 SNRNP27 AKAP17A DDX27 SERPINB5 UBAP2L CPSF7 KPNB1 HMGN4 NCEH1 SNRNP200 FBL IDH1 LDHA MAZ SMU1 MYBBP1A SF3B6 PPP2R1A SON PSMD4 ETFB DYNLL1 DHX16 H1-5 TLN1 GTF2B EIF6 LSG1 U2SURP PLS3 EIF3G METAP2 APOA1 DCD SEC61B LSM12 EIF3A G3BP2 PGAM1 CAVIN1 C1orf35 HMGA2 RPS15 BTF3 LARP1 TOP2B AKAP8 MESD TPM4 RBM8A RPL32 GANAB POF1B RCL1 CWC25 SSRP1 PKP1 NPM1 SNRPB2 DDX18 CDK12 ZNF593 NOP2 CRIP1 COPA NUCKS1 DDX46 IMP3 GNL3 TRIR RPS16 RBM25 RPL35A RER1 AARS1 TPM1 ATP5F1A NAT10 PAXBP1 CDSN PFN1 ARGLU1 TUFM FUBP1 SNRPE HSPA5 SPTY2D1 CPSF4 PES1 PNISR CAPNS1 AFF4 VDAC1 PC SERPINA1 S100A9 POLR1F RPL18 SFSWAP SLC25A5 RPS8 MYH9 LYZ RPL34 RPLP0 CDK9 SPOUT1 PINX1 CWF19L2 NUFIP2 ATP5F1B HMGB3 EML6 STX7 SORD DDX52 RTN4 ZNF207 RPL10A RALA CDK11B SNX2 GOLGA4 ACTA1 PDCD6IP ENY2 DDX10 CSTB GTPBP4 HBB LARP7 PDIA5 PLEC RPS10 GCN1 TARDBP CS LBR NHP2 PPIG PPIA CCDC86 RTN3 CANX IDH2 POLR2E DHX57 RACK1 SRRT CALU RAB5C NPEPPS EDF1 EIF1AX CAPRIN1 COX5A SDAD1 GNAI3 DNMT1 RPS20 GLUD1 SPRR1B HNRNPA0 SRPRB CDC42 HAL COPE VAT1 PRRC1 PSMB1 KPNA2 DNAJB6 CPS1 CALML5 GATAD2B IQGAP1 PSMB2 DLST TSLIG3A THOC1 TPM3 RPL10 DHX8 RPS5 RPS2 DSC1 RPS11 DDX21 RPL13 SCAMP3 COPB2 RBM26 RPSA TXNDC5 CPSF1 CAPZB RPL21 MTDH SBSN PABPC4 DDX6 EIF3B RPS13 ZNF622 PRRC2A SHMT2 GPATCH8 HNRNPDL ERH AHCY RNPS1 PTGES3 WDR33 SNRPC DNAJB11 CORO1C TPT1 PUF60 ZC3H13 SREK1 CAP1 ZC3H15 BASP1 DPM1 DECR1 RPL14 PA2G4 FTH1 LMNA DARS1 HNRNPF RPS3A KHSRP S100A10 COPG1 STIP1 RBM34 SF3B4 IMPDH2 CCNT2 TRMT10C STT3A RPS24 RSL1D1 CHD4 DDX5 RPS29 SNRPF DDX24 CTSZ EIF5B NIP7 RPL22L1 PHB1 ELOA PRKDC RPL18A RPL35 DRG1 SEPTIN2 RPLP2 PRPF31 LASP1 RFC2 SMARCB1 HNRNPR CNPY2 CTCF GNL1 EIF4A1 ECM1 HNRNPA2B1 EIF3F ATP1A1 TCOF1 SRRM1 EIF2S1 PELO SEC16A RAB1A TF SERPINH1 CHMP4B CTNND1 SRRM2 HSPA9 TKT FLG TNPO1 FAM120A SRPK2 MARCKSL1 HNRNPAB ANXA2 HSP90AA1 BZW1 CD2BP2 RPL13A HSPA8 CCT8 RAD23B DDX1 UBE2E1 NIBAN2 MACROH2A1 DHCR7 PRPF6 P4HB EIF2D TCP1 SKP1 PSMC4 EIF1AY PSMD12 NSRP1 PTPN2 PPP1CA CWC27 RPL24 SOD1 RAB14 CNDP2 TAGLN2 NOB1 BYSL H2BC26 NAXE TAF15 DNAJA1 SEPTIN7 RPS18 C19orf33 PSMD2 PHGDH CDCP1 PRPF3 KLHDC4 TUBB3 GAPDH LYN RBBP4 CASP14 ELAVL1 ITGB1 LUC7L LRPPRC RPS12 DKC1 RAB7A SIAH1 IDE DEK FAU BUD13 CCNT1 RBBP6 RPL31 EEF2 FAM204A TUBA4B CMSS1 CAPG RPL30 RUVBL2 RFC1 LYAR PRPF4 DDX17 PSME1 RPL7A EWSR1 MAP7 COX4I1 SRP9 SND1 SNRNP70 HMGB1 RPS3 U2AF1 RPS27 SMARCA5 DSC3 MTHFD1 ZRANB2 ATP5IF1 TFRC BCLAF1 SARNP DDX3Y TMED4 YBX1 SLC25A3 CLTC STMN1 FKBP3 LDHB OLA1 DSP HDGF NOP10 RFC5 YWHAH YWHAG LGALS3 EEF1G APRT ZNF706 RPL4 C2CD5 RPL7 BRI3BP ITIH4 TMCO1 RSRC1 ATP6V0D1 RPL28 DAB2 OTUD4 PSMA4 TUBA4A PSMD13 PSMA5 LAMC1 MUCL1 RPL29 HYOU1 ELOC PNO1 EIF4A3 CCT6A TFAM GAR1 PSMA2 PPP1CC VAPA PDIA3 TOP1 AP3S1 DCAF10 EEF1D EIF4H CCT5 NOP56 YWHAB PPIF PABPC1 DSG1 S100A7 G3BP1 PSIP1 SF3B5 RCC2 TGM3 THOC2 CLPP RBM41 RPS4X TBC1D10B TGM1 PIP RBM39 ILF3 SRSF9 PDAP1 FUS RTF1 RTRAF PHF3 RPL11 HSD17B10 CCT2 H3-7 RRP1B ANXA1 EIF2A CNN2 HSPD1 ACO1 NKAPD1 CWC22 KNOP1 SCAF11 MANF PRDX2 DNAJA2 WTAP PSMC1 HNRNPA1 MLLT3 BUB3 TECR TPI1 HP1BP3 SPRR2E ALB EIF3E CHTOP EIF2S3 RBM17 XRCC6 CLIC1 CCDC59 FLNA MAT2A FIP1L1 HSP90B1 DPYSL3 YBX3 RPL12 PSMA1 POP1 LRRC47 SPATS2L S100A14 GNAI2 FABP5 EIF4B RBM28 PRDX3 TXN HNRNPD SERPINA3 CCT7 DDX55 GOT2 RAP1B PSMD11 GPATCH4 HNRNPU SQSTM1 EEF1B2 GNG12 ERP29 KPRP NKAP SFN SF3B3 PSMA6 BBX GGCT GNB1 CBX3 BTF3L4 RCN1 ALDH9A1 SUPT16H SAFB EIF3J SRPRA ABCF2 PCBP1 PPIL4 COPB1 ENDOD1 RPL36 LMNB1 AZGP1 ESYT1 HDGFL2 RPL26 APEX1 FAM32A
